Paper: PMC5070187
Gene lists read by software from the paper's tables and supplementary files (Rummagene). Names were converted to human gene symbols, whatever the organism studied; row order is not kept.

Column: 12967_2016_1026_MOESM3_ESM.xlsx-Supplementary_Table_3A-Table_S3A_Significant_gene_expression_differences_with_aging_in_the_IMCG_primary_melanoma_cohort_n_84
Genes (160): KLRK1, MYD88, CD82, CD163, IKZF3, S100A8, NFKB2, DEFB4A, MRC1, IL7R, CD3E, SLC2A1, GZMA, CD3D, POU2F2, CD8A, NOD2, DPP4, PTPN6, KLRG1, CD40, PTPN22, STAT4, THY1, PECAM1, CD74, IL18, TIGIT, CASP8, PYCARD, GNLY, ZBTB16, HAVCR2, IL16, SELL, IL1R1, PRF1, IL18R1, NFKBIA, CD2, SELE, BCL3, IL21R, FCGRT, GZMB, IL10RA, CD5, IKZF1, FCGR2B, VCAM1, SYK, RELB, C1S, SPP1, IRF7, FAS, SERPING1, MAF, TCF7, ITGAL, ZAP70, TRAF3, IL4R, LILRB4, CFH, IL2RG, ITGAX, CCL2, CD24, CD28, KLRB1, CD4, CSF2RB, IL15, CCL13, ITGA4, NFKB1, IDO1, CCL19, CLEC4A, TLR4, ITGB2, CTNNB1, NCR1, IL13RA1, AHR, ATG7, CD53, CLEC4E, CD27, PTGER4, TCF4, TOLLIP, CXCR3, BLNK, CD99, NOTCH1, ICOSLG, IL1RN, CFD, S100A9, CCL5, LAMP3, NFATC2, ICAM3, ZEB1, NCF4, C1R, PTAFR, BATF, KLRC3, TAGAP, TNFRSF1B, FCER1A, TNFSF13B, TNFRSF4, C1QA, SLAMF6, PRDM1, KLRC4, PLAU, KLRC2, IKBKE, LTB4R2, CD48, CYBB, CR2, CXCR4, CD244, MAP4K1, LILRB5, CCR2, SIGIRR, FCER1G, LCK, IL2RB, IRF8, ARHGDIB, LILRA4, BST2, MALT1, CD96, ITGAM, JAK3, CCR7, CXCR6, ATG5, CCR5, CCL18, JAK2, CD247, CD6, TNFSF10, LTB4R, IFNGR1, C1QB, CD79B, CD7, CMKLR1, CTSS

Column: 12967_2016_1026_MOESM3_ESM.xlsx-Supplementary_Table_3B-Table_S3B_Significant_gene_expression_differences_with_aging_in_the_TCGA_primary_melanoma_cohort_n_43
Genes (18): CEACAM1, STAT3, MME, CASP10, IL17B, IL4, IL13RA1, CEACAM6, RORC, TFRC, IL33R, IL5, IFNL2, IL23R, TNF, CXCL2, CD276, MBL2
